Gene lists read by software from the paper's tables and supplementary files (Rummagene). Names were converted to human gene symbols, whatever the organism studied; row order is not kept.

Genes (10): ATM, CCND1, DNMT3A, EGR1, IRF4, KRAS, MYC, NRAS, PPM1D, PRDM1
Column: 41467_2025_56486_MOESM1_ESM.pdf-0-Gene

Genes (53): ABO, AKT1, ARID2, ASXL1, ATM, BCL2, BIRC2, BRAF, BTG1, BTG2, CCND1, CR2, CRBN, CUL4B, CXCR4, CYLD, DIS3, EGR1, FBXW7, FGFR3, FSIP2, IGLL5, IKZF3, IRF4, KDM6A, KLHL6, KMT2D, MAF, MAFB, MAX, MYC, NF1, NFKB2, NRAS, NSD2, PDCD1, PIK3CA, PIM1, PPM1D, PRDM1, PRKD2, ROR1, SETD2, SLAMF7, SP140, TENT5C, TET2, TIMD4, TP53, TRAF2, TRAF3, U2AF1, XBP1
Column: 41467_2025_56486_MOESM1_ESM.pdf-4-KRAS

Genes (6): CCND1, EGR1, IRF4, MYC, NRAS, PPM1D
Column: 41467_2025_56486_MOESM2_ESM.pdf-4-CCND1

Genes (120): ABO, ACTG1, AKT1, ARID2, ATM, BCL2, BCL2L1, BCL6, BCL7A, BIRC2, BIRC3, BRAF, BTG1, BTG2, CCND1, CCND3, CD19, CD22, CD276, CD48, CD70, CD80, CD81, CD83, CD86, CDKN2C, CR2, CRBN, CUL4B, CXCR4, CYLD, DIS3, DUSP2, EGR1, FBXW7, FCRL5, FGFR3, FOXP1, FSIP2, H1-2, H1-4, IDH1, IDH2, IGLL5, IKBKB, IKZF1, IKZF3, IPO11, IRF4, IRF8, JAK2, KDM6A, KLHL6, KMT2D, KRAS, LPP, MAF, MAFB, MAX, MB, MCL1, MS4A1, MTMR6, MYC, MYD88, NECTIN2, NF1, NFKB2, NFKBIA, NR3C1, NRAS, NSD2, NUP188, OR5AC2, PAX5, PDCD1, PIK3CA, PIM1, POU2AF1, PPM1D, PPP1R12B, PRDM1, PRKD2, PSMD1, PTEN, PTPN11, PTPRM, RB1, RHOH, RIPK1, ROR1, SDC1, SERPINA9, SETD2, SF3B1, SLAMF1, SLAMF7, SP140, ST6GAL1, STAT3, TBC1D4, TCL1A, TENT5C, TIMD4, TNFRSF13B, TNFRSF17, TNFRSF8, TNFSF9, TP53, TRAF1, TRAF2, TRAF3, TRAF5, TRAF6, VTCN1, XBP1, XPO1, ZCCHC7, ZFP36L1, ZNF430
Column: 41467_2025_56486_MOESM4_ESM.xlsx-Combined_genotyping-Gene

Paper: PMC11842827
